Paper: PMC5663517
Source: Rummagene, which extracts columns of genes from supplementary tables. Genes are given as human symbols even where the study used another organism, and not in the table's order.

Column: pcbi.1005795.s007.docx-0-Dataset
Caption: SeqUnwinder to each labeled sequence collection in order to characterize label-specific sequence features (see **S2 Table**)  Performance of SeqUnwinder in classifying subclasses of binding sites for seventeen ENCODE TFs.Area under receiver operating characteristic curve (auROC) values describing the classification performance of SeqUnwinder for each subclass of binding sites. Classification performance is determined using 3-fold cross-validation.(DOCX)  Click here for additional data file
Genes (17): ATF3, CEBPB, CTCF, EGR1, JUND, MAX, NRF1, RAD21, REST, RFX5, SIX5, SP1, SRF, USF1, USF2, YY1, ZNF143
